Paper: PMC11883367
Gene lists read by software from the paper's tables and supplementary files (Rummagene). Names were converted to human gene symbols, whatever the organism studied; row order is not kept.

Column: mmc1.docx-0-Human_protein
Genes (136): CDK9 HMGB1 CD3E ILF3 DERL2 PPM1G DHX36 CORO1A RRP1 GNL3 TNF HBB CLDN1 RPS27 PUF60 ZFR HSPA5 NAP1L1 WWP1 MFAP3L SRPK1 IRAK4 FMR1 ZNF410 PRKCE H2BC21 APOE BOD1L1 CPSF7 SRBD1 ALDOB MRPL47 ZC3H8 ANKRD12 CLU ACY1 RPL5 RRP1B BIRC2 STAU1 TRIM26 OS9 IFI16 KRI1 TMF1 PSMC1 SLC24A2 MOV10 PDCD5 MRPS7 XRCC5 RRP12 EXOC1 NKRF NUCLEOLIN PLG PCP4L1 RFC1 ANP32B PSME3IP1 PDCD11 TNFSF10 DNTTIP2 STRBP GOLGB1 TP73 PMAIP1 BYSL NLRP2 MPRIP TSR1 SIPA1 MRPL44 RPL12 RPS7 ILF2 XRCC6 G3BP1 KPNA1 HNRNPK LARP1 DAXX GRSF1 TOP1 CSNK2A1 ACAD11 TUBA1A KRR1 RILPL2 GLYR1 LRRFIP1 AP3B1 POLRMT RPL6 MRPS35 S100A9 DHX30 CUL3 HNRNPR KAT2B CAMLG MX1 CD3G HLA-B MBP PKDCC PURB ZAP70 CCNT1 IRAK2 LARP7 PYM1 AFTPH H3C14 NCBP1 IRAK1 CD38 HRK IMPDH2 SF3B4 IRAK3 MTF1 DHX15 TNFRSF9 PLIN3 H2AC20 ZNF394 MRPL38 GTPBP4 H4C16 MRPS17 RFC2 GAB1 UBE2I LCK DENND1C
